Source: Rummagene, which extracts columns of genes from supplementary tables. Genes are given as human symbols even where the study used another organism, and not in the table's order.

Genes (61): TNKS, USP1, PORCN, TERT, HDAC1, BRD9, CDK2, EZH2, RPS6KA3, BIRC5, SYK, PDGFRB, ERBB2, MAPK3, MDM2, USP7, MCL1, JAK2, TP53, ESR1, IRAK4, MET, JAK1, HDAC8, MAPK1, PARP1, KDR, BRD2, EGFR, FCGR1A, BRAF, CDK1, AKT1, EIF2AK3, FGFR1, ATR, CDK4, MRE11, PAK1, BRD4, LRRK2, WEE1, XIAP, ULK1, CDK9, IGF1R, TOP1, CHUK, TGFB1, CHEK1, MAP2K1, DOT1L, PIK3CG, BTK, AURKA, NUAK1, TAF1, PIM1, NAMPT, BCL2, NTRK1
Column: CRJ-17-1349-s002.xlsx-LUAD_ANOVA_Wed_Nov_24_07_20_39-Unnamed_2
Caption: also acquired from the Genomics of Drug Sensitivity in Cancer (GDSC, https://www.cancerrxgene.org/) database (Table **S1**)  Table S1. The drug sensitivity geneset in GDSC database  Click here for additional data file

Genes (106): TEK, SRC, ULK1, ERBB2, USP7, EGFR, KDR, FGFR3, CDK9, BRD3, AKT3, EIF2AK3, ROS1, AKT1, BIRC5, SMARCA2, SYK, DOT1L, PIM3, EZH2, HDAC1, PIM1, RPS6KA3, AKT2, JAK2, MAPK3, BTK, PDGFRB, TGFB1, LRRK2, BRD4, ESR2, IGF1R, RPS6KA1, TERT, MDM2, FLT1, BCL2, MET, TP53, BRD9, NAMPT, PAK2, ATR, CDK1, MCL1, AURKA, NTRK2, FLT4, CAPN1, MAPK1, HDAC8, TNKS, BRAF, FCGR1A, PAK1, ZHX2, BCL2A1, HDAC6, TAF1, NTRK1, HDAC3, ALK, MAP2K2, WEE1, NUAK1, CDC42BPB, CHEK1, CDK4, PIM2, PORCN, PLK1, TNKS2, IRAK4, NTRK3, USP1, JAK3, JAK1, CHEK2, ROCK2, FLT3, WDR48, BRD1, CDK2, CDK5, TOP1, ERBB3, XIAP, CDK6, FGFR2, NUAK2, IDH1, MRE11, ESR1, MST1R, PARP2, PARP1, RPS6KA2, SMARCA4, KIT, USP47, HDAC9, MAP2K1, FGFR1, KRAS, BRD2
Column: CRJ-17-1349-s002.xlsx-Sheet1-drug_target

Paper: PMC10730453
